Source: Rummagene, which extracts columns of genes from supplementary tables. Genes are given as human symbols even where the study used another organism, and not in the table's order.

Genes (9): WDR26, PHF8, SMARCC2, SMC1A, DDX3X, SETD1A, STAG1, CNOT1, NIPBL
Column: 41525_2025_Article_502.nxml-Table_2-Unnamed_1; 41525_2025_502_MOESM1_ESM.pdf-34-Gene_symbol; 41525_2025_502_MOESM1_ESM.pdf-5242-Unnamed_3

Genes (57): ACVR1, ACOX1, ACSL4, ABCD4, AASS, AHCY, ABHD5, ACADSB, AFG3L2, ADSL, ADAT3, ADGRL2, ACAD9, ADAR, ABHD16A, AGPAT2, ABCA2, AAAS, ACSF3, ADK, AFF3, ADGRG1, ADAM22, AHDC1, AIMP2, AHI1, ADGRL1, ACTG1, AFF2, AIFM1, ACTL6A, AGO2, ABCD1, ABCC8, ADD3, AGO1, AKT3, ADPRS, AFF4, ADNP, ACO2, ACTL6B, ALDH3A2, ACTB, ACY1, ALDH18A1, ABCC9, ADARB1, ACADM, ABAT, ACAT1, AGTPBP1, ACADS, AARS1, AK1, AGA, AIMP1
Column: 41525_2025_502_MOESM1_ESM.pdf-37-Ensembl_Gene_ID; 41525_2025_502_MOESM1_ESM.pdf-37-Gene_Name

Genes (60): ALMS1, AP1S2, AP4M1, ANKLE2, ALPL, ALG2, ALG6, ALDH5A1, ALG8, AP4S1, ALG9, AMMECR1, ANTXR1, ARID2, ARV1, ARG1, ALDH7A1, ANK3, ALG3, AP4E1, ALG14, AP3B1, ALG11, AMT, APTX, ANK2, ARHGAP31, ARSL, AMPD2, AP1S1, APC2, ARID1A, ANKRD11, ARID1B, ARFGEF2, ARSA, ARCN1, ARFGEF1, ARHGEF9, ALG1, ALX4, ALG13, ALG12, AMER1, ALKBH8, ARL6, AP1G1, AP5Z1, AMACR, AP3B2, AP4B1, AP3D1, ALX1, AP2M1, ANO10, ANKRD17, ARMC9, ARF1, ARX, ARL13B
Column: 41525_2025_502_MOESM1_ESM.pdf-38-ENSG00000159423; 41525_2025_502_MOESM1_ESM.pdf-38-ALDH4A1

Genes (60): ASH1L, BCAS3, B4GALT1, ATRX, AUH, BAZ2B, B3GALT6, BBS5, ATP2B1, ATP2A2, ASPM, BCKDHA, B3GLCT, ATP6V1A, BBS1, ASXL2, ASS1, ATP9A, ATAD1, ATM, ATP6AP2, BBS4, ATL1, ATP1A2, B3GALNT2, ATP6V0A1, B9D1, B4GALT7, BCAP31, ATAD3A, ATCAY, ATP6V1B2, BBS10, ATP1A1, ATP7A, B4GALNT1, AUTS2, ASNS, BBS12, ATP6V0A2, ATXN2, ATR, BCKDHB, BBS9, ATPAF2, BBS7, AVPR2, ASPA, B9D2, ATG7, ATP13A2, ASXL1, ASXL3, ATIC, BBS2, ATP1A3, ATP8A2, ATN1, B4GAT1, ASL
Column: 41525_2025_502_MOESM1_ESM.pdf-39-ENSG00000104763; 41525_2025_502_MOESM1_ESM.pdf-39-ASAH1

Genes (60): CACNA1B, CA5A, CAMK2B, BCORL1, BRAF, C2CD3, CARS1, CBL, CCDC47, CC2D1A, BRSK2, BICRA, CASK, FERRY3, CA2, BRPF1, CACNA1A, BRD4, BCOR, CC2D2A, BCL11B, VMA22, CACNA2D1, CAMK4, CACNB4, BRWD3, C12orf57, BUB1B, BCS1L, CACNA1C, CCDC22, BOLA3, CACNA1E, CAMK2A, CAPN10, BLM, CA8, CACNA1D, CCBE1, CACNG2, BRAT1, CACNA1I, BLOC1S1, CAPN15, CACNA1G, CCDC174, BSCL2, BMP4, CACNA1H, BRF1, CACNA2D2, BPTF, CBS, CAD, BICD2, CAMTA1, BTD, CARS2, CAMK2G, BCL11A
Column: 41525_2025_502_MOESM1_ESM.pdf-40-ENSG00000103507; 41525_2025_502_MOESM1_ESM.pdf-40-BCKDK

Genes (60): COL4A2, CNOT1, CTDP1, CNTNAP1, COL4A1, COQ9, CTBP1, COPB2, COL18A1, CSNK1G1, COQ5, COLEC11, COG6, CTC1, CSDE1, CNKSR2, CRH, COA8, COPB1, COG7, CRLF1, COX6B1, COQ2, CRBN, CRB2, CNOT2, COG8, CPLANE1, COX15, CSNK2B, COX10, CSNK2A1, CPS1, CRPPA, COASY, CNNM2, CPSF3, CPT2, CREBBP, CLPB, CLN6, CPE, CTCF, CPA6, COQ8A, CRADD, COG5, COG4, CNPY3, CSPP1, CSTB, CNOT3, CLTC, CNTNAP2, CLN8, CLP1, CPLX1, CNTN2, COQ4, COG1
Column: 41525_2025_502_MOESM1_ESM.pdf-233-ENSG00000102805; 41525_2025_502_MOESM1_ESM.pdf-233-CLN5

Genes (60): DHFR, CTSF, CTU2, DKC1, DMD, DLD, DEGS1, DENND5A, DEAF1, DDX59, DLL1, DARS2, DCX, CYB5R3, DDX11, CTNNB1, DDHD2, CWC27, DAG1, DMPK, DDC, CYP27A1, DCAF17, CTSD, DHTKD1, DCHS1, DBT, DHX30, DLAT, DLG3, CTNND1, DCC, CYC1, D2HGDH, DDX6, DIAPH1, CYP2U1, DARS1, DCPS, CTSA, DHCR7, DDX3X, DIS3L2, CUX1, CUL4B, DHPS, DDX23, DHX16, DEPDC5, DHX37, CYFIP2, CWF19L1, DHDDS, DLG4, CTNND2, DDB1, CUL3, CUX2, DHCR24, CUBN
Column: 41525_2025_502_MOESM1_ESM.pdf-234-ENSG00000066032; 41525_2025_502_MOESM1_ESM.pdf-234-CTNNA2

Genes (60): EIF2B3, DOCK3, DPF2, ELP2, EBF3, EDC3, EIF3F, EDEM3, DYNC1I2, EIF2B1, DYM, DPYS, EARS2, EFTUD2, DPP6, DPH1, DNM1L, DOCK8, EIF5A, EFNB2, DONSON, DPYSL5, DOLK, EEF1A2, ENTPD1, ECHS1, EPB41L1, EED, DNAJC19, DPM2, EMC10, EHMT1, DPM1, EP300, ELOVL4, EBP, EIF4A3, DNM1, EMX2, DYNC1H1, EIF2AK3, EIF2AK2, DPYD, DOCK6, DNMT3B, DSCAM, DYRK1A, DOCK7, ELAC2, EML1, EMC1, EIF2B2, EPG5, EIF2S3, DPAGT1, DNMT3A, DNAJC5, EIF2B5, EIF2B4, DNAJC12
Column: 41525_2025_502_MOESM1_ESM.pdf-235-ENSG00000104093; 41525_2025_502_MOESM1_ESM.pdf-235-DMXL2

Genes (60): EPM2A, EZH2, FAM149B1, FARS2, FGF14, FH, FAM20C, FKRP, EXOSC8, EXOC2, FBXW7, FGF12, ETFA, FANCD2, ETFDH, ERCC2, ETFB, FGFR2, FGFR1, EXOSC2, FLNA, ERCC5, EXOSC3, HYCC1, FA2H, FBXL4, ETHE1, FIG4, FGF13, ESCO2, EXOC7, EPRS1, FGD1, FBXO28, ERLIN2, EXTL3, ERCC6, FLVCR1, FARSB, FBXO31, ERCC6L2, EXOSC9, FBXW11, ERBB4, ERCC1, ERCC8, FGFR3, FIBP, EXT2, FAM50A, FKTN, FAR1, FAM111A, FDFT1, FAT4, FBXL3, ERCC3, FBXO11, FBRSL1, FARSA
Column: 41525_2025_502_MOESM1_ESM.pdf-236-ENSG00000135333; 41525_2025_502_MOESM1_ESM.pdf-236-EPHA7

Genes (60): GNPAT, GNB5, GUSB, H4C9, GRIN2B, H4C11, HCN2, GNAO1, GNAQ, GRIK2, HCFC1, HCCS, GRIA2, GTF2E2, GLUD1, GTPBP3, HACE1, GLYCTK, GRIP1, GMPPA, GMPPB, GRIN2D, HADHA, H3-3B, GRIA4, GNB1, GNS, H1-4, GRM7, GOT2, GTPBP2, GNPTAB, GTF2H5, HADH, HCN1, H4C3, GRIA3, GM2A, GSS, GPT2, GLUL, GRIN2A, GPC4, GNB2, GNAI1, H3-3A, GNAS, GOSR2, GNPTG, GLS, GRIN1, GMNN, H4C5, GRN, GPHN, HAX1, GPAA1, GPC3, GRM1, GRID2
Column: 41525_2025_502_MOESM1_ESM.pdf-383-ENSG00000109738; 41525_2025_502_MOESM1_ESM.pdf-383-GLRB

Genes (60): INPP5K, HEXA, HESX1, HID1, IDUA, IFT172, HEXB, HNRNPH2, HDAC6, HUWE1, IFT27, IDS, HIBCH, HLCS, IARS1, INTS1, HPDL, HSD17B4, HOXA1, HMGCL, INPP5E, IDH2, IFIH1, IREB2, HTRA2, HNRNPH1, HIVEP2, IQSEC1, IGF1, IQSEC2, HERC1, INTS8, HK1, HNMT, HPD, HSPD1, IARS2, IL1RAPL1, HNRNPR, HERC2, HECW2, HEPACAM, IBA57, IGF1R, IER3IP1, HSPA9, IMPA1, HGSNAT, HDAC8, HSD17B10, IRF2BPL, HPRT1, IRX5, HNRNPU, HS2ST1, HMGB1, HNRNPK, HRAS, IKBKG, IMPDH2
Column: 41525_2025_502_MOESM1_ESM.pdf-384-ENSG00000068024; 41525_2025_502_MOESM1_ESM.pdf-384-HDAC4

Genes (60): KCNT2, KCND2, KIF2A, KCNC3, KCNJ10, KIAA0586, KCNA4, KIDINS220, KATNIP, KIF1A, KCND3, KCNQ2, KAT6A, KCNQ3, KDM5C, KAT8, KCNC1, KDM1A, KCNB1, KIF4A, KCTD7, KCNQ5, ITGA7, KCNN2, KCNN3, KANSL1, IVD, KCNK4, ITPA, KIF11, KDM6A, KATNAL2, KATNB1, KCNMA1, KCNA1, KCNJ11, JAG1, KDM3B, KIF5A, KCNK9, KCNT1, KAT6B, KARS1, KCNH1, KCTD3, BLTP1, JAM3, KCNJ6, ITPR1, KCNC2, KCNA2, KIF14, JARID2, JAM2, KDM6B, KIF21B, KANK1, KAT5, KDM4B, KDM5B
Column: 41525_2025_502_MOESM1_ESM.pdf-385-ENSG00000165898; 41525_2025_502_MOESM1_ESM.pdf-385-ISCA2

Genes (60): LZTFL1, LAMC3, MANBA, MAGT1, LARP7, LRP2, KMT2B, MAP2K1, LIAS, LIPT1, KMT5B, L2HGDH, KMT2E, L1CAM, LAMB1, MAP1B, LAMA1, KMT2A, MAG, LIG4, MAN2B1, KLHL15, MAN1B1, MAGEL2, LMAN2L, MACF1, KLHL7, MAB21L1, LYST, KMT2C, LINGO1, MAF, LMBRD2, KIFBP, MAB21L2, LYRM7, KPTN, LONP1, LAMP2, LARGE1, KLF7, KIF7, LGI4, MADD, LMNB1, KRIT1, LARS1, MAOA, LINS1, MAP2K2, LZTR1, LRPPRC, LGI1, KRAS, KNL1, KMT2D, LMNB2, LAMA2, LAS1L, LSS
Column: 41525_2025_502_MOESM1_ESM.pdf-386-ENSG00000168280; 41525_2025_502_MOESM1_ESM.pdf-386-KIF5C

Genes (60): METTL5, MMAB, MECR, MOCS1, MRPL3, MPDZ, MASP1, MCCC1, MCCC2, MN1, MPLKIP, MGAT2, MED13L, MED13, MORC2, MCOLN1, MOGS, MED12, MLC1, MBOAT7, MAT1A, MBD5, MMADHC, MICAL1, MLYCD, MAPK8IP3, MED23, MAPKAPK5, MFSD2A, MRPS34, MEGF8, MED27, MRPS22, MMAA, MEF2C, MINPP1, MICU1, MFSD8, MGP, MEIS2, MMACHC, MID1, MBTPS2, METTL23, MRAS, MKKS, MKS1, MAPRE2, MAST1, MCPH1, MCM3AP, MOCS2, MDH2, MED17, MED25, MFF, MPDU1, MMUT, MECP2, MED12L
Column: 41525_2025_502_MOESM1_ESM.pdf-387-ENSG00000100030; 41525_2025_502_MOESM1_ESM.pdf-387-MAPK1

Genes (60): NARS2, NBEA, MTO1, MVK, NCDN, NDUFA12, MYO5A, NDUFB3, NDUFS2, NAGA, NCKAP1, NDE1, NAPB, MTRFR, NACC1, MTFMT, NDUFA2, NDUFAF3, MTR, NANS, NDUFV2, MYT1L, NDUFAF1, MSMO1, NDUFS1, NAXD, NDUFAF2, NDUFS8, MTHFR, NDUFS3, NAA15, NDUFA1, NDUFA6, NAA10, NDUFAF5, NDUFS7, NDUFV1, NDUFAF8, NBN, NARS1, NDP, NDST1, NAXE, MTRR, NDUFS6, NDUFAF4, NALCN, NCAPG2, NCOR1, NDUFB9, NDUFS4, NAGLU, NAGS, NDUFA10, NAA20, NDUFA8, NDUFA11, MYCN, MTHFS, MTOR
Column: 41525_2025_502_MOESM1_ESM.pdf-388-ENSG00000005302; 41525_2025_502_MOESM1_ESM.pdf-388-MSL3

Genes (60): NTRK1, OFD1, NTRK2, NFIX, NR4A2, NUP62, NRAS, NOVA2, NSD2, NEXMIF, NPRL3, NLRP3, OSGEP, NHS, NEDD4L, NFIB, OCLN, NPC1, NEUROD2, NEMF, NPRL2, NPHP1, NR2F1, NUP188, NFASC, NEU1, NUP214, NFIA, NPC2, NF1, NONO, NT5C2, NGLY1, NLGN4X, ODC1, NKAP, ORC1, NSD1, OPHN1, NSDHL, NUBPL, NUP107, NSUN2, NRXN1, NRROS, OAT, OGT, NKX2-1, NLGN3, NUS1, NHLRC1, NFE2L2, NUDT2, NIPBL, NFU1, OTC, NTNG2, NECTIN1, OTUD5, OCRL
Column: 41525_2025_502_MOESM1_ESM.pdf-389-ENSG00000089818; 41525_2025_502_MOESM1_ESM.pdf-389-NECAP1

Genes (60): PDE2A, PCYT2, PEX1, PARS2, PANK2, P4HTM, PAX8, OXR1, PARP6, PET100, PCCA, OTX2, PDHA1, PABPC1, PGAP1, PDHB, PDSS2, PEX19, PEX6, PEX11B, PEPD, PEX3, PEX13, PAX6, PACS2, PGK1, PEX5, PAFAH1B1, PCCB, PDE6D, PEX10, PCGF2, PCDH19, PEX12, PDSS1, PDE4D, PDHX, PGAP3, PDP1, PBX1, PACS1, PCDH12, PAX1, PCDHGC4, PARN, PEX26, PCNT, PEX16, PEX2, PDGFRB, PCLO, PDCD10, PAK1, PC, PAK3, PEX14, PDX1, PEX7, PAH, PGAP2
Column: 41525_2025_502_MOESM1_ESM.pdf-390-ENSG00000155100; 41525_2025_502_MOESM1_ESM.pdf-390-OTUD6B

Genes (60): PMM2, PIGF, PLCB1, POC1B, POC1A, PIK3CA, PITRM1, PLXNA1, PIK3C2B, PIGQ, PHF8, PIGN, PLA2G6, PNKP, PIGK, POLR3A, PIBF1, PISD, POLR1C, PHACTR1, PHF6, PIGH, PIGW, PLPBP, PIGO, PHGDH, PLK4, PIGP, PIGY, PIGT, PLCH1, PI4KA, PIGS, POMGNT1, PIK3R2, POLG, PHF21A, PIGB, PIGC, PIGA, PNPT1, POLR3B, PIGV, PIGG, PIGL, PNPLA6, PIDD1, PMPCB, PIGU, POGZ, POLR2A, POLA1, PNPO, PMPCA, PLP1, PHIP, PLAA, PGM3, PLXND1, PNP
Column: 41525_2025_502_MOESM1_ESM.pdf-391-ENSG00000165434; 41525_2025_502_MOESM1_ESM.pdf-391-PGM2L1

Genes (60): PPP1R21, PTPN4, PSAT1, PRKAR1B, PRUNE1, PRICKLE1, PQBP1, PTCH1, PSPH, PPP2CA, QARS1, PRKACB, PPP1R12A, PRMT7, PTPN23, QRICH1, PYCR2, PRICKLE2, PTRHD1, PTEN, POU1F1, PRDM13, POMT2, POMK, PRRT2, PUS7, PRR12, PRSS12, PPFIBP1, PPT1, PRPS1, PURA, PSMD12, QDPR, PPP2R1A, PPP1CB, PTPN11, PORCN, PSAP, PTRH2, PRF1, PTDSS1, PPP3CA, PRDM15, PPP2R5D, PPM1D, PUS3, PTCHD1, PRIMA1, PTS, PRODH, PYCR1, PPIL1, POU3F3, PUM1, PUF60, PUS1, PRKAR1A, PPP1R15B, POMT1
Column: 41525_2025_502_MOESM1_ESM.pdf-392-ENSG00000144647; 41525_2025_502_MOESM1_ESM.pdf-392-POMGNT2

Genes (60): RFX4, RCBTB1, RTEL1, RAB18, RHEB, RNF113A, RARS2, RNF13, RBFOX1, RSPRY1, RAB3GAP2, RFX7, RFT1, RAD21, RORB, RAF1, RBM28, RUSC2, RPS6KA3, RALA, RPGRIP1L, RSRC1, RAC1, RBPJ, RHOBTB2, RIMS2, RNASET2, RUBCN, RAC3, RAB27A, RERE, RMND1, RABGAP1, RAB3GAP1, RFX3, RNASEH2C, RIT1, RRAS2, RNASEH2A, RBBP8, RPL10, RRM2B, ROGDI, RALGAPA1, RORA, RNASEH2B, RAB39B, RARB, RPS19, RNPC3, RPIA, RAI1, RTN4IP1, RNF125, RAB23, RELN, RBM10, RTTN, RLIM, RNF220
Column: 41525_2025_502_MOESM1_ESM.pdf-393-ENSG00000185236; 41525_2025_502_MOESM1_ESM.pdf-393-RAB11B

Genes (60): SCARB2, SETD1A, SEMA6B, SGSH, SCO1, SLC19A3, SCAMP5, SATB2, SIAH1, SKI, SLC12A5, SLC16A1, SEMA3E, SERPINI1, SIN3A, SET, SFXN4, SATB1, SCAF4, SLC17A5, SCN8A, SGPL1, SBF1, SIX3, SDHAF1, SCN3A, SCN1B, SERAC1, SHANK2, SETD2, SLC12A6, SHH, SDCCAG8, SBDS, SCN2A, SHANK3, SAMD9, SIL1, SETD1B, SHANK1, SLC12A2, SIK1, SETD5, SALL1, SIN3B, SHOC2, SCAPER, SLC13A5, SCYL1, SETBP1, SDHA, SCN1A, SCO2, SLC16A2, SC5D, SHMT2, SAMHD1, SHROOM4, SEPSECS, SARS1
Column: 41525_2025_502_MOESM1_ESM.pdf-394-ENSG00000118600; 41525_2025_502_MOESM1_ESM.pdf-394-RXYLT1

Genes (60): SMARCB1, SNX14, SOX11, SLC1A4, SLC2A1, SMARCE1, SON, SLC4A4, SLC25A15, SLC6A17, SNAP25, SMARCA5, SMARCC2, SLC33A1, SNRPN, SLC35A1, SMPD4, SOS2, SMARCA4, SMC3, SOBP, SLC6A8, SMOC1, SLC39A8, SLC25A19, SLC46A1, SLC25A42, SMARCA2, SMPD1, SLC39A14, SMG9, SLC6A1, SLC1A2, SMAD6, SMARCD1, SOS1, SLC25A1, SOX3, SLC5A6, SNIP1, SLC6A9, SLC35A2, SMC1A, SLC6A19, SLC25A12, SOX2, SLC35C1, SLC9A6, SMG8, SLC35A3, SMAD4, SLC9A7, SOX10, SNAP29, SNX27, SLC25A22, SLC7A7, SMS, SLC6A3, SLC25A20
Column: 41525_2025_502_MOESM1_ESM.pdf-395-ENSG00000106688; 41525_2025_502_MOESM1_ESM.pdf-395-SLC1A1

Genes (60): STAG1, SRPX2, TAF1, SPART, SPTAN1, STT3A, SYNCRIP, STT3B, SYN1, SUZ12, SOX5, TAF6, SURF1, SPTBN2, SYP, SPTBN4, ST3GAL3, SUPT16H, SPRED1, SUCLA2, TAF1C, ST3GAL5, TANC2, SUCLG1, SYNE1, SRRM2, SRD5A3, SOX6, SUFU, SPECC1L, SYT14, TAF2, SUOX, SPR, STIL, STXBP1, AFG2B, SSR4, SPOP, SPTBN1, STAMBP, STX1B, SPAST, SUMF1, STRA6, SPEN, SYNGAP1, STRADA, SYT1, TAFAZZIN, SYNJ1, SVBP, SRCAP, TAF13, SPG11, AFG2A, SZT2, STAG2, STEEP1, TANGO2
Column: 41525_2025_502_MOESM1_ESM.pdf-396-ENSG00000124766; 41525_2025_502_MOESM1_ESM.pdf-396-SOX4

Genes (59): TMTC3, TCF20, TBL1XR1, TBX1, THRA, TMLHE, TBP, TECPR2, TBC1D2B, TIMM50, TGFBR2, TECR, TBCK, TLK2, THRB, TGDS, TIMM8A, TIAM1, TBCD, TMEM94, TFE3, TMEM107, TCF7L2, TMEM70, TDP2, TFAP2A, TMEM106B, TASP1, TINF2, TCTN3, THOC2, TH, TMEM165, TCF4, TMEM216, TKT, TAT, TBC1D20, TCN2, TMEM138, TGIF1, TBCE, TMEM67, TMEM237, TBC1D23, TBC1D24, TGFBR1, TMCO1, TMEM222, TCTN2, TENM3, TMEM231, TCTN1, TMEM63A, TELO2, THOC6, TBR1, TET3, TMEM240
Column: 41525_2025_502_MOESM1_ESM.pdf-397-ENSG00000160551

Genes (60): TBCK, TIAM1, TBCD, TELO2, TMEM222, TBX1, THRB, TGIF1, TMEM138, TBCE, TGFBR2, TENM3, TMLHE, TBC1D20, TGFBR1, TBC1D7, TMEM63A, TIMM50, TMEM67, TMEM231, TMCO1, TBC1D24, TKT, THOC6, TCTN3, TCF7L2, TDP2, TFE3, TLK2, TMEM106B, TGDS, TECR, TBC1D2B, TMEM237, TET3, TECPR2, TMEM94, TMEM165, TMTC3, THRA, TMEM216, TMEM107, TCTN1, TBR1, TMEM70, TCTN2, TIMM8A, TINF2, TCF20, TBC1D23, TCF4, TAT, TMEM240, TH, TFAP2A, TBP, TCN2, TASP1, THOC2, TBL1XR1
Column: 41525_2025_502_MOESM1_ESM.pdf-397-TAOK1

Genes (60): TSFM, TOE1, TNPO2, TUBA1A, TRAK1, TPO, TPRKB, TRMT10A, TTC5, SKIC3, TOR1A, TNRC6B, TREX1, TRAIP, TUBB2A, TPP1, TTI1, TRIO, TP73, TSEN54, TRPM6, TPK1, TRAPPC9, TPI1, TP53RK, TUBB3, TRAPPC4, TSPAN7, TRIT1, TUBB2B, TRIM8, TRAPPC6B, TTC19, TRNT1, TNIK, TRAF7, TTC21B, TRMT1, TRPM3, TSEN2, TRIM32, TRAPPC10, TRAPPC12, TRRAP, TRAPPC2L, TNK2, TSEN34, TRIP4, TSEN15, TUBB, TRAPPC11, TNR, TRIP12, TRMT10C, TSHB, TSC1, TTC8, TSC2, TOGARAM1, TTI2
Column: 41525_2025_502_MOESM1_ESM.pdf-398-ENSG00000213593; 41525_2025_502_MOESM1_ESM.pdf-398-TMX2

Genes (60): VPS37A, WDR73, UBR1, UNC80, USP9X, TWNK, UBE3B, VPS16, WAC, WDR81, WDR45B, WDR62, UFM1, VAMP1, UFSP2, WASHC5, VPS13B, WDR26, UGDH, WDR4, TUBGCP2, WDFY3, UBA5, WDR19, USP27X, WASF1, TUBGCP4, USP18, UPF3B, VRK1, VARS1, U2AF2, TUBGCP6, VPS4A, TWIST1, VAMP2, VPS41, UQCRQ, UPB1, VPS53, VPS11, UBE3A, WDR5, UBE2A, VLDLR, UBTF, UGP2, WDR37, WARS2, TUSC3, USP7, TUBG1, UMPS, UFC1, UBR7, UROC1, TUFM, WASHC4, UBE4A, WDR45
Column: 41525_2025_502_MOESM1_ESM.pdf-399-ENSG00000104833; 41525_2025_502_MOESM1_ESM.pdf-399-TUBB4A

Genes (42): ZNF423, ZBTB24, ZBTB20, ZFYVE26, WWOX, ZMIZ1, ZC3H14, XYLT1, ZBTB18, ZDHHC9, ZNF142, ZNF335, XK, YIPF5, ZIC1, XYLT2, ZMYM2, ZBTB16, ZEB2, ZMYND11, ZIC2, ZC4H2, YWHAG, ZNF526, ZBTB11, ZSWIM6, YIF1B, YAP1, ZFHX3, ZNF699, ZFHX4, WNT1, ZNF292, XPNPEP3, XPA, ZNF711, YY1, ZNF407, ZNF148, YME1L1, ZNF462, XRCC4
Column: 41525_2025_502_MOESM1_ESM.pdf-400-ENSG00000109501; 41525_2025_502_MOESM1_ESM.pdf-400-WFS1

Genes (57): ABHD5, ACADM, ACKR3, ABCB11, A4GALT, ABAT, ABCC2, ABCB4, ACO2, ABCA3, ABHD12, ABCD3, A2ML1, AARS2, ACE, ABCA1, ABCC1, ACAT2, ABCC9, ACBD5, ABCG2, ABCA4, ABCB6, ACHE, ACD, ABO, ABCC11, ACACA, ABCC6, ABCG8, ABCA12, ABL1, ACADS, ABCD4, AASS, ABCD1, ABCB7, ABCA2, ACADSB, ACOX2, ACAD8, AARS1, ACAN, ACAD9, ACKR1, ABCC8, AAAS, ACER3, ACADVL, ABCA7, ABCA5, ABCB1, ABHD16A, ACAT1, AAGAB, ABCG5, ACOX1
Column: 41525_2025_502_MOESM1_ESM.pdf-401-Ensembl_Gene_ID; 41525_2025_502_MOESM1_ESM.pdf-401-Gene_Name

Genes (60): AGXT2, AHCY, AGBL5, AGT, ADSL, AFF3, ALDH2, ADRB1, ALDH3A2, AIRE, AEBP1, AGRN, ALDH5A1, AGBL1, ALDH18A1, AHSG, AGPAT2, ADSS1, AHDC1, AGL, AK2, ALDH7A1, AKR1D1, AGA, AKR1C2, AKT2, AGRP, AFP, ALDH4A1, AGK, AIMP1, ALAD, AIP, AICDA, AKAP9, AK7, AKT3, AIFM1, AGXT, ALDH1A3, AIPL1, ALDOA, AFF4, AK1, ADRB3, ALDH6A1, AGO2, AGTR1, AGPS, AFG3L2, AFF2, AIMP2, ALB, ADRB2, AGTPBP1, AHR, AKR1C4, ALAS2, AHI1, AKT1
Column: 41525_2025_502_MOESM1_ESM.pdf-544-ENSG00000184160; 41525_2025_502_MOESM1_ESM.pdf-544-ADRA2C

Genes (60): APOE, APCS, ARHGEF18, AP3B2, ARFGEF2, ARID1B, AP1S1, ARFGEF1, ANXA11, AP1G1, AR, ARID1A, APOC3, APRT, ARID2, ARHGEF10, APC, AQP5, APOC2, AP4M1, ARG1, ARHGDIA, ARHGEF9, APOA2, AP4B1, AQP2, AP1B1, ARL13B, AP1S3, AOPEP, AQP3, ARHGEF1, APOB, APTX, ARF1, AP2S1, ARHGAP31, ARHGEF2, APOL2, ANTXR2, APCDD1, AP1S2, APOA1, AP3B1, APOA5, AP4E1, ARHGAP26, AQP1, ANXA5, APC2, ARCN1, AP3D1, AQP7, AP2M1, APOL1, AP4S1, APOL4, AP5Z1, APPL1, APP
Column: 41525_2025_502_MOESM1_ESM.pdf-709-ENSG00000169604; 41525_2025_502_MOESM1_ESM.pdf-709-ANTXR1

Genes (60): ARSG, ASS1, ART4, ARMC9, ARL2BP, ATAD1, ASPH, ASH1L, ASIP, ARL6, ATL3, ASXL3, ATOH7, ARMC2, ASCC1, ARX, ASPA, ASXL1, ATG5, ARMS2, ASPN, ARSK, ASPM, ARV1, ATCAY, ARPC1B, ATP11A, ATM, ARL6IP1, ATP1A1, ASTL, ATG16L1, ATP13A2, ATF6, ATP2A1, ASL, ARSA, ARMC5, ARSL, ATIC, ASCL1, ATG7, ARR3, ATP1B1, ASPSCR1, ATAD3A, ATL1, ATN1, ATP11C, ARSB, ASNS, ARL3, ARNT2, ASAH1, ASB10, ATP1A3, ATP1A2, ATP13A3, ASPRV1, ASXL2
Column: 41525_2025_502_MOESM1_ESM.pdf-710-ENSG00000213465; 41525_2025_502_MOESM1_ESM.pdf-710-ARL2

Genes (60): ATP6V0A4, ATP6V1B2, BAP1, ATP2C1, ATP6V0A1, ATP6V1A, AXIN2, AVIL, B4GALT7, AUH, ATR, AXIN1, ATP5F1D, AUTS2, B9D2, B3GALNT2, ATPAF2, ATXN1, BARD1, B3GALNT1, B4GAT1, BACH2, ATP2B1, ATP6V1E1, ATRX, ATXN2, B3GALT6, ATP6AP1, ATP6AP2, ATXN3, B3GLCT, ATP2B2, B3GAT3, ATP7B, BAX, B4GALT1, ATP6V0A2, AURKA, AURKC, AVPR2, ATP8B1, B4GALNT2, AVP, B2M, ATP8A2, ATP5MK, ATP7A, B9D1, BAAT, ATP2B3, ATXN7, BAG5, ATP5F1A, ATXN10, ATP6V1B1, BAG3, ATP5F1E, BANF1, B4GALNT1, ATP5MC3
Column: 41525_2025_502_MOESM1_ESM.pdf-711-ENSG00000174437; 41525_2025_502_MOESM1_ESM.pdf-711-ATP2A2

Genes (60): BICC1, BCO1, BMS1, BMPR1B, BCS1L, BEST1, BBS7, BFSP2, BIN1, BNC1, BCL3, BCL11A, BCL10, BPGM, BBS2, BOLA3, BCL11B, BFSP1, BMP15, BBS4, BICD2, BBS1, BLNK, BCAT2, BBS9, BCKDHB, BGN, BNC2, BCHE, BCOR, BBS10, BCR, BLK, BCL2, BBS12, BCL7A, BLOC1S3, BLVRA, BCAP31, BEAN1, BCKDK, BMPER, BDP1, BHLHA9, BLM, BICRA, BMPR2, BHLHE41, BCORL1, BCKDHA, BMP4, BMP2, BCAM, BLOC1S5, BMP1, BCAS3, BLOC1S6, BMPR1A, BBS5, BPNT2
Column: 41525_2025_502_MOESM1_ESM.pdf-712-ENSG00000214413; 41525_2025_502_MOESM1_ESM.pdf-712-BBIP1

Genes (60): CA2, BSND, FERRY3, CACNA1F, CACNA1A, BRAF, CACNA1G, BRIP1, CATSPERT, C1QA, BRCA2, C19orf12, POPDC1, BRWD3, C4A, C2orf69, CABP2, C14orf39, BRAT1, BTG4, C2, BUB1B, BTK, C1QTNF5, CA5A, C2CD3, BRCA1, BRF1, CACNA1C, C1GALT1C1, BTNL2, CACNA1D, C9orf72, C6, TOP6BL, C4B, C18orf32, C5, BSG, C1QC, BRDT, BRPF1, C1R, CA8, C9, C12orf57, BSCL2, CABP4, C3, BUB1, C1QBP, C7, C8B, BTD, CACNA1E, CACNA1B, C1QB, C8A, CA12, C1S
Column: 41525_2025_502_MOESM1_ESM.pdf-713-ENSG00000171634; 41525_2025_502_MOESM1_ESM.pdf-713-BPTF

Genes (60): CD151, CCR5, CDAN1, CCDC28B, CCT5, CCDC88A, CD59, CDC14A, CCDC32, CD36, CD207, CD209, CCNO, CD164, CCL11, CD247, CCNF, CDC40, CD40LG, CD81, CCNQ, CD55, CCN6, CCM2, CD40, CCL5, CD3E, CCDC50, CD46, CCND1, CCND2, CCDC78, CCDC39, CD3D, CCDC62, CD244, CD79B, CCL3, CCDC88C, CCR2, CDC42BPB, CDC42, CD70, CCL2, CCDC8, CCDC22, CD44, CD4, CD2AP, CD3G, CD320, CD8A, CD19, CD96, CD79A, CCDC40, DRC2, CCDC47, CD27, CCNK
Column: 41525_2025_502_MOESM1_ESM.pdf-869-ENSG00000154781; 41525_2025_502_MOESM1_ESM.pdf-869-CCDC174

Genes (60): CDH23, CEP104, CEP164, CDH2, CEP250, CEP55, CDK5, CEP78, CENPE, CEP83, CERS3, CDSN, CELA2A, CELF2, CDK5RAP2, CDHR1, CDC73, CDCA7, CEP63, CEP19, CEL, CETP, CEP135, CDON, CEP290, CDKL5, CEP120, CDH1, CEP57, CENPF, CERKL, CELSR1, CERS1, CES1, CDK8, CEBPE, CEP112, CEBPA, CDKN1B, CENPT, CERT1, CDKN1C, CDK10, CDK13, CEP152, CDK6, CPAP, CDK4, CDT1, CDH3, CEP41, CEP85L, CDC6, CDH15, CDH11, CDIN1, CEACAM16, CEP43, CDK19, CDKN2A
Column: 41525_2025_502_MOESM1_ESM.pdf-870-ENSG00000093009; 41525_2025_502_MOESM1_ESM.pdf-870-CDC45

Genes (60): CFL2, CFAP44, CHRND, CHRNB2, CFAP45, CFAP91, CFAP52, CHD1, CHD3, CHRNA2, CFAP69, CFTR, CHRDL1, CHRNA4, CHMP1A, CFHR3, CHMP4B, CFAP47, CHRNA5, CFAP300, CHMP2B, CFHR1, CFAP65, CHIC2, CHRNE, CFAP298, CHRNA3, CHD5, CFAP43, CHRM3, CFHR5, CFC1, CHD4, CFAP58, CFB, CFAP53, CHRNB1, CHRNA1, CFAP418, CFH, CHKB, CHN1, CHM, CHRNG, CFP, CHAMP1, CHEK2, CFAP410, CHD7, CHCHD10, CFD, CHAT, CHCHD2, CHIT1, CHI3L1, CHD8, CHD2, CFI, CHP1, CFAP70
Column: 41525_2025_502_MOESM1_ESM.pdf-871-ENSG00000158023; 41525_2025_502_MOESM1_ESM.pdf-871-CFAP251

Genes (60): DDRGK1, DMP1, DHX30, DLG4, DIAPH1, DDR2, DHDDS, DLL3, DDX41, DLL1, DGUOK, DGKE, DLL4, DIS3L2, DDX59, DHCR7, DDOST, DEAF1, DEPDC5, DLC1, DISC1, DHFR, DGAT1, DDHD2, DMD, DIAPH2, DMGDH, DHCR24, DIO1, DEK, DDX6, DLX5, DEF6, DDC, DIP2B, DHTKD1, DEGS1, DICER1, DLST, DHX37, DHH, DHX38, DES, DLAT, DLD, DHPS, DDHD1, DIAPH3, DDX3X, DLX3, DLG3, DDB2, DLX4, DIABLO, RIGI, DHODH, DHX16, DENND5A, DDX11, DKC1
Column: 41525_2025_502_MOESM1_ESM.pdf-1658-ENSG00000167986; 41525_2025_502_MOESM1_ESM.pdf-1658-DDB1

Genes (60): EGFR, EIF2S3, EPHB2, ELANE, EPHB4, EMG1, ELAC2, EFNB1, ENG, EML1, EN1, ENPP1, EGLN1, ELF4, EMC10, EPB41L1, ELOVL5, EHMT1, EPHA2, ELP2, EPG5, ELMOD3, EIF2AK4, EIF2AK3, EPAS1, EIF2AK2, EIF2B4, EIF4A3, EGF, ENAM, EMC1, EPB41, EMX2, EGR2, EHHADH, EIF3F, EIF2B2, ELOVL1, ELP1, ELOVL4, EMP2, EOGT, ENTPD1, EHBP1, EPCAM, EIF2B1, EMD, ELMO2, EFTUD2, ELP4, EIF5A, ENO3, EPB42, EP300, EIF2B5, EIF2AK1, EIF2B3, ELN, EIF4G1, EIF4E
Column: 41525_2025_502_MOESM1_ESM.pdf-1982-ENSG00000140598; 41525_2025_502_MOESM1_ESM.pdf-1982-EFL1

Paper: PMC12120114 (part 1 of 2)
